Paper: PMC5011527
Source: Rummagene, which extracts columns of genes from supplementary tables. Genes are given as human symbols even where the study used another organism, and not in the table's order.

Column: IJCB2016-9025905.nxml--Human_connexin
Caption: are 21 connexin genes in the human and 20 connexin genes in the mouse (**Table 1**)  Family of connexin genes. Adopted from Beyer and Berthoud [7]GJGJA1GJA3GJA4GJA5—GJA8GJA9 (GJA10)GJA10GJB1GJB2GJB3GJB4GJB5GJB6GJB7GJC1 (GJA7)GJC2 (GJA12)GJC3 (GJE1)GJD2 (GJA9)GJD3 (GJC1)GJD4GJE1
Genes (19): GJA1, GJA10, GJA3, GJA4, GJA5, GJA8, GJA9, GJB1, GJB2, GJB3, GJB4, GJB5, GJB6, GJB7, GJC1, GJD2, GJD3, GJD4, GJE1

Column: IJCB2016-9025905.nxml--Mouse_connexin
Genes (15): GJA1, GJA10, GJA3, GJA4, GJA5, GJA8, GJB1, GJB2, GJB3, GJB4, GJB5, GJB6, GJB7, GJD4, GJE1
